Paper: PMC10985920
Gene lists read by software from the paper's tables and supplementary files (Rummagene). Names were converted to human gene symbols, whatever the organism studied; row order is not kept.

Column: 40246_2024_591_MOESM1_ESM.xlsx-Table_S3-Unnamed_1
Genes (169): ARL17A CTRL C16orf86 PIK3CB CHCHD6 TMEM178B RHD COMMD7 AXIN2 NIBAN2 CBX5 SNX2 FOXD2 DCAKD GIN1 PHAF1 HOXD1 RERE NMT1 RHCE EIF3E MYH7B XRN2 TARDBP DUS2 RCAN3 MASP2 CITED4 PRRX1 CD59 PSMB10 THADA RANBP10 HOXD3 PRDM8 MRTFB CRCT1 NSF SUPT3H SLC30A6 CHEK2 TMEM258 CWH43 CTSH CNPY4 MTCH2 CRHR1 PBX1 EXOSC5 ATP6V0D1 MRPS22 CPEB2 ARMC8 SUPT7L SRR STPG1 KANSL1 TCF12 WDR3 FEN1 LRP6 ARL17B FAR2 ATG5 EPG5 MYEOV TBX15 CTNNB1 PPP2R3A SCYL3 CEP70 ACSL3 ZNF697 SUCNR1 ERICH4 TMT1A EXOSC10 DFFA ADK KCTD19 EFEMP1 CEP170B LRRC37A MYL4 GGACT ELMO3 IQGAP1 MED19 ZIC2 HDAC4 ZFAND3 LRRC36 TMEM131L SH3PXD2B TPRG1L TRIM63 ETAA1 MACO1 DBNDD1 HDLBP DIP2B DLG5 FAM53B DNMT3B EEF1AKMT2 RBP1 PLXNA1 WNT3 CHD6 RBP2 RGS22 FADS1 SPI1 ADAMTS18 DSP C1QL1 LRRC37A2 POMK TWIST1 ZCCHC24 ATF1 TMEM91 GLYATL2 YPEL4 PLA2G15 ZDHHC5 SRM CLIC4 KDM7A AADAC CAPS PLEKHM1 EMILIN3 CRTC3 HSPA4 FADS2 SPAG17 SHB MPDZ EDC4 CDH16 POGLUT1 ZBTB38 SMG6 KRT71 MAPT MTOR AIMP1 DYNC1LI2 IRF4 CENPW ARHGAP27 DMAC2 FIRRM CLSTN2 BIRC6 LBH ZNF774 GORAB SMAD3 E2F4 PPIP5K2 LAMC3 PIGU BCKDHA SP5 PRC1 NPLOC4 EPB41L2

Column: 40246_2024_591_MOESM1_ESM.xlsx-Table_S4-Unnamed_2
Genes (57): ADAMTS18 DLG5 GGACT ZIC2 POGLUT1 FOXD2 DIP2B C16orf86 EPB41L2 ZCCHC24 PSMB10 ATP6V0D1 TMEM258 CHD6 HSPA4 TMEM91 RGS22 SUCNR1 ZBTB38 MAPT KANSL1 SH3PXD2B ZDHHC5 GORAB RERE CRTC3 CBX5 MYEOV HDLBP GIN1 DBNDD1 PPIP5K2 LRRC37A2 FADS1 EMILIN3 KRT71 CPEB2 MPDZ ZFAND3 LRRC36 ZNF774 ID1 IRF4 EFEMP1 DNMT3B THADA CENPW ERICH4 CD59 ARL17B LRP6 AXIN2 SHB COMMD7 DMAC2 SRR TMEM178B

Column: 40246_2024_591_MOESM2_ESM.xlsx-Data_S3-Unnamed_2
Genes (149): TBX15 SPAG17 CHCHD6 KCTD19 MRPS22 EFEMP1 TMEM178B DFFA CBX5 MYEOV ATF1 CITED4 PIK3CB ADK GIN1 LAMC3 YPEL4 THADA CHD6 FOXD2 COMMD7 EEF1AKMT2 LRRC37A HOXD3 XRN2 NSF SP5 RGS22 SRM ARL17A EXOSC10 WNT3 SUPT7L ZIC2 CPEB2 AXIN2 EPG5 IQGAP1 AADAC BCKDHA FAM53B HOXD1 DSP WDR3 ZCCHC24 CDH16 CENPW CENPS MASP2 PLEKHM1 PRDM8 PSMB10 NPLOC4 FADS1 PRC1 DNMT3B KANSL1 MED19 KRT71 CRCT1 TMT1A ZDHHC5 EMILIN3 SCYL3 TCF12 E2F4 FEN1 TMEM131L SLC30A6 EDC4 SHB CRHR1 RANBP10 FIRRM MAPT PLXNA1 MTOR ZFAND3 PPP2R3A DMAC2 PLA2G15 PPIP5K2 SNX2 CEP170B RBP2 POGLUT1 C16orf86 ATP6V0D1 GLYATL2 CTRL LRP6 EIF3E LRRC36 DYNC1LI2 NMT1 ARL17B MYH7B SH3PXD2B IRF4 LBH STPG1 PRRX1 LRRC37A2 RCAN3 GGACT RERE CTSH SUPT3H CRTC3 DLG5 SMG6 RHD SUCNR1 FADS2 ARHGAP27 CNPY4 RBP1 TMEM91 GORAB ZBTB38 CLIC4 EPB41L2 ERICH4 FAR2 PBX1 CD59 ELMO3 ADAMTS18 HDLBP DCAKD MRTFB ID1 CHEK2 CWH43 ZNF774 MPDZ SMAD3 PIGU KDM7A ZNF697 TMEM258 DIP2B CTNNB1 DUS2 PHAF1 NIBAN2 HSPA4 CAPS SRR

Column: 40246_2024_591_MOESM2_ESM.xlsx-Data_S5-Unnamed_2
Genes (55): MAPT POMK CLIC4 ARL17A EXOSC5 HOXD1 MTCH2 C16orf86 TMEM91 MYL4 MASP2 PLA2G15 BCKDHA C1QL1 EIF3E TARDBP AIMP1 DUS2 ZBTB38 ATG5 PLEKHM1 CEP70 SH3PXD2B GORAB TPRG1L DNMT3B TWIST1 CENPW LRRC37A2 KANSL1 CLSTN2 HOXD3 FADS1 TMEM258 BIRC6 ATF1 MACO1 DBNDD1 SRR ARMC8 TRIM63 ACSL3 HDAC4 SPI1 RANBP10 ETAA1 GGACT ARHGAP27 EXOSC10 E2F4 NSF RHCE ATP6V0D1 ID1 IRF4

Column: 40246_2024_591_MOESM2_ESM.xlsx-Data_S7-Supplementary_Data_S7_Results_of_PPI_score_for_known_MPB_genes; 40246_2024_591_MOESM2_ESM.xlsx-Data_S7-Unnamed_1
Genes (322): ARCN1 HSD3B1 GLI2 TICRR SNAP23 RASSF9 DKK2 SDC3 SOAT1 PPARGC1A CMPK1 ATG5 BCL2A1 TYR ALB ASIP FOXA2 LRMDA OCA2 POLE2 HPS3 ALDH5A1 SPATS1 KRT71 SLC24A3 AR CERS4 SHARPIN SERPINE2 NAA10 EGFR DSG3 TMPRSS2 RASGEF1B IL6 PTGDR2 TCHHL1 AIFM1 MTX2 HRH1 ACER1 FAAH2 MYO5A EDARADD DIP2B RASAL2 ADIPOQ SFN LIMS1 LYST WNT10A F2 UQCRFS1 MYOCD FNTA PRIM2 KRT10 GRHL1 ETAA1 CLIC6 NFE2L2 ABRAXAS2 POLD3 PAX3 FOXN1 ACCS KSR1 ZXDB RHBDF2 SLC14A2 IRF4 BFAR C8orf44-SGK3 CYP19A1 DMRTA2 EMC2 POLD1 CCDC138 KLF15 FAR2 TMEM132D FGF9 GLCE KLK3 TRAF3IP2 ZFP36L2 ITPR3 SNAP25 PARN HPS6 OLA1 THADA RANBP2 SEL1L3 SP3 MRPS22 CRABP1 CD200 RSRP1 PKP3 PPP3R1 GORAB MGRN1 SRCAP DSG4 FAM9A HOXC13 CDCA7 BCL2 MRTFB ADAMTS20 SMOC1 DRAM2 SOX18 BHLHE41 RUNX3 CEACAM7 MFSD12 PRIM1 CTNNB1 MLPH CHMP7 KCNMA1 CD200R1 REX1BD HPS5 AKT1 POLD2 POLE COL1A1 CENPW MKLN1 PCDH1 BRINP1 TAL1 HOXD8 NTF4 GK5 FERD3L MBTPS1 TCHH KRT27 CNR2 STAR PODXL FOXD2 LRRK2 TWIST1 CDKN2A TWIST2 PRKCZ ANOS1 AADACL2 KRT76 KIF23 BEND3 SPAG17 TYK2 SHBG TGFB1 NCOA4 MEMO1 PRDM8 PRR23B NKX2-2 SUFU ADCY1 CFAP299 RHD CFLAR ZDHHC13 XIAP APEX2 IGF1 EIF3E TYRP1 POLE3 PON3 EIF3F CCHCR1 GSDMA EDA2R JMJD1C ZXDA SUPT3H AKAP1 COPB2 LPA EDA FAF1 PNO1 SRD5A2 CD109 PTGDS IL18RAP DPY30 KIT TF HOXD9 SSPN SLC45A2 TMPRSS6 TNF RCAN1 FOXE3 MSI2 WDR12 PTGFR NADK2 KCNA3 ARL17B SOX21 BMP3 HOXD3 PREP EDNRB OAT KRT25 VCX3B CROT KATNAL1 HPGDS POLD4 PAQR5 TMEM79 IL10 NR3C2 PRSS8 CNRIP1 FA2H FGF5 SGK3 DNAAF10 TLE3 TMEM50A MITF POLA2 ABCC9 DDX59 OPHN1 LHPP OTC MC1R DKK1 ITGB6 DCT ZDHHC21 RNF144A YIPF6 FAM9B CTSV GCC2 PRSS53 EEF1AKMT2 PRKG2 CEACAM21 GRID1 ARHGAP44 RSAD2 ZSWIM5 PTS RUNX1 PAX1 AP3B1 MPZL3 SH3RF3 HNRNPA3 KRT75 KRT17 ATP7A RPLP1 RAB27A SDC1 SRD5A3 VDR TRPS1 C1D ODC1 IL23R CIROZ CD82 SACK1G LEP HOXD10 LRRC37A TGM3 AGPS ALG8 TMEM74 EDAR SULT2A1 STS CDC5L CASP1 APOA1 TNS3 CMPK2 APOB NSDHL HDAC9 FZD10 BDNF SRD5A1 PLXNB2 RAB38 EBF1 NARS2 DNAH17 HR GATA3 CTSL AUTS2 POLA1 ATF1 FOXQ1 PPARG PSG5 PRDM1 SYF2 SUCNR1 AADAC FAM53B
